Paper: PMC8235684
Gene lists read by software from the paper's tables and supplementary files (Rummagene). Names were converted to human gene symbols, whatever the organism studied; row order is not kept.

Column: ijms-22-06505.nxml--Gene_Symbol
Caption: CDK2, and DCN were screened as ‘PPI hub genes’ according to the connection degree (**Table 2**)  The top 10 hub genesIL6CXCL8MMP2ACTG1CCL2CXCL12EP300CCNA2CDK2DCN
Genes (10): ACTG1, CCL2, CCNA2, CDK2, CXCL12, CXCL8, DCN, EP300, IL6, MMP2
